Paper: PMC12580880 (part 7 of 20)
Source: Rummagene, which extracts columns of genes from supplementary tables. Genes are given as human symbols even where the study used another organism, and not in the table's order.

Column: CAS-116-3066-s010.xlsx-Liver_down-Liver_M_43
Genes (255): ABLIM2 ADAM33 ADAMTSL2 ADGRB3 ADGRL3 ADRA2A AEBP1 AK5 ALDH1L2 ALKBH2 ANK2 ARHGEF10 ASB15 ASIC1 ASIC2 ATP10A BCL2 BIK BOC C16orf89 CA8 CABP1 CACNA1C CCDC28B CCDC68 CCDC8 CCDC80 CCL19 CCL21 CD47 CDH11 CDH6 CHD5 CHN1 CHRDL1 CHST10 CKMT2 CLIC5 CLMB CLMP CNTN1 CNTN5 CNTNAP1 COL11A1 COL13A1 COL15A1 COL16A1 COL4A5 COL4A6 COL8A1 COLGALT2 COMP CORO6 COX4I2 CPEB1 CPXM2 CPZ CRLF1 DCLK2 DDIT4L DKK2 DLK1 DNAH10 DOK5 DPEP1 DPT DPY19L2 DPYSL2 DUSP26 DUSP7 ECRG4 EDIL3 EEIG2 EFEMP1 ENTREP2 EPHB6 EXTL1 FAAP20 FAM131C FAM135B FAM181B FAM43B FBLIM1 FBLN1 FGF9 FNDC1 FOXC2 FRZB FSIP1 FZD7 GALNT17 GAS1 GJA5 GLCE GNB3 GPC3 GPR173 GPR20 GPR78 GPR83 GPRASP1 GPRIN2 GRIK1 GSN GXYLT2 HOXA3 HOXA7 HPSE2 HSPA2 HUNK IFT88 IGFN1 IGSF1 IGSF10 IGSF9B ISYNA1 ITGA8 ITGBL1 ITIH5 ITM2A JAKMIP3 KCNAB1 KCNH3 KCNK2 KCNN3 KCNQ3 KIF7 KITLG LAMC3 LAMP2 LCNL1 LGR6 LOXL1 LRRC7 LRRN4CL LSAMP LTBP2 LTBP4 LUM LY6H LZTS1 MEIS3 MEOX1 MEOX2 MFAP2 MFAP4 MGARP MGAT4C MGP MINDY4 MITF MMP2 MMP7 MN1 MOXD1 MRC2 MSLN MTCL3 MTURN MYOF NAV3 NCAM1 NGFR NPNT NPRL3 NRIP2 NRL NRXN3 NTRK2 NUDT11 OGN PAM16 PAPLN PDE1C PDPN PHF24 PIANP PKIA PKNOX2 PLCB4 PLD5 PPP2R3A PRPH PRPH2 PRRT2 PRRT3 PRTG PTCHD1 PTGDS PTGER3 RAB7B RASAL2 RASL12 RGMA RGS6 RHBDF1 RNF112 ROR2 RPRML RSPO1 RYR2 SAMD11 SBSPON SCN3A SCN3B SCN4B SCRG1 SCUBE2 SCUBE3 SEMA3A SEMA3D SEMA3G SERHL2 SERPINE2 SFRP4 SGCA SH3GL2 SLC35F1 SLC45A1 SLIT3 SLITRK4 SMARCD3 SMOC2 SOD3 SPECC1 SPEG SPOCK1 SPON1 SRPX2 SSC5D SSUH2 STK32C STMN2 SULF1 SYP SYT5 TBX1 TBX18 TFAP2A THSD7A THY1 TMEM119 TMEM59L TMSB15A TMSB15B TNFSF15 TSPAN2 TTLL10 TTLL12 UNC5B WT1 WTIP XYLT1 ZC3HAV1L ZNF853

Column: CAS-116-3066-s010.xlsx-Liver_down-Liver_M_430
Genes (27): AGO2 ANKLE2 CALCA CAPN8 CATSPERG CD274 DCP1B DENND2B FOXK1 GAN GNL1 KLHL21 MBD4 MPRIP NDST2 PIBF1 PLD2 PRPF4 RCC2 RIC8B SLC22A4 STAT5A TDRD3 TMEM233 TNFAIP2 TNIP3 ZNF710

Column: CAS-116-3066-s010.xlsx-Liver_down-Liver_M_433
Genes (19): APOBEC3D APOBEC3F APOBEC3G EPSTI1 HERC6 IFI27 IFI27L1 IFI44 IFI44L IFI6 ISG15 OAS1 OAS2 OAS3 OASL RSAD2 SAMD9 SAMD9L TDRD7

Column: CAS-116-3066-s010.xlsx-Liver_down-Liver_M_434
Genes (17): CMPK2 FBXO39 HELZ2 HERC5 IFI35 IRF9 MX1 N4BP1 PARP12 PARP14 REC8 RIGI SP110 STAT1 TRIM21 UBE2L6 XAF1

Column: CAS-116-3066-s010.xlsx-Liver_down-Liver_M_44
Genes (123): ACTL6A ASF1B ATAD5 ATG10 BRCA2 C4orf46 CASP2 CCDC15 CCDC18 CCND1 CCNE1 CCNE2 CDC25A CDC45 CDC6 CDT1 CENPH CENPI CENPM CENPO CHAF1B CHEK1 CHRAC1 CLSPN COMMD7 CSPG5 DCK DCLRE1B DDIAS DNMT1 DSCC1 DTL DTYMK DYDC2 E2F1 EME1 EZH2 FAM111B FANCB FANCI FANCM FEN1 FIGNL1 GINS1 GINS2 GINS3 GINS4 HAUS1 HELLS KIF20B KIF24 KNTC1 LIN9 LSM4 LSMEM1 MCM10 MCM2 MCM3 MCM4 MCM5 MCM6 MCM7 MESP2 MIS18A MMS22L MTBP MYEOV MYL6B NCAPG2 NEMP2 NRM NSD2 NXF1 OGA ORC1 ORC6 PARP2 PCNA PHLPP2 PKMYT1 POLA1 POLA2 POLD1 POLE2 PRIM2 PSMC3IP RAD18 RAD51D RBBP7 RFC3 RFC4 RFWD3 RMI2 RNASEH2B RRM1 SAAL1 SASS6 SFR1 SLF1 SMC2 SMC4 SNRPA SNX31 SPDL1 SPIN4 STRIP2 TCF19 TDP1 TEDC2 TFDP1 TOPBP1 TP53 UHRF1 UQCC2 VPS16 VRK1 WDHD1 WDR76 XRCC2 XRCC3 ZGRF1 ZNF354B ZWILCH

Column: CAS-116-3066-s010.xlsx-Liver_down-Liver_M_443
Genes (32): ADAMTS15 ADIPOR2 CPAMD8 CPNE2 EML1 FAM53B FGD5 GALNT15 GBE1 GIPC3 HSPG2 KCNC4 KCNK6 MAP3K6 NOTCH1 NPDC1 NRG3 PALD1 PKIB PLXND1 PRX PTPRJ RAPGEF3 RBP7 SAMHD1 SLC44A2 SMAD6 SNCG VASH1 VWF ZNF366 ZNF488

Column: CAS-116-3066-s010.xlsx-Liver_down-Liver_M_448
Genes (25): ANGPTL2 ANTXR1 ARNT2 ATP8A2 CCNI COL12A1 COL4A3 CTSK ENOX1 FGF1 GEM HECTD2 ISL2 JHY PELI2 PKIG PRKAA2 RPUSD2 RSPH14 SEMA3B SPRY1 STK32B TMEM200C VEGFC ZNF184

Column: CAS-116-3066-s010.xlsx-Liver_down-Liver_M_452
Genes (11): CSF2RB DOK3 FCER1G HCK HK3 IFI30 LILRA2 LILRB2 LILRB4 LRRC25 SPI1

Column: CAS-116-3066-s010.xlsx-Liver_down-Liver_M_453
Genes (65): ABI3 BASP1 C1orf174 C3AR1 CACNA2D3 CD180 CD300C CD52 CD80 CD86 CORO7 COTL1 CXCL17 DENND3 DNAH8 ELAPOR1 EPB41L3 FAR2 FCGR1A FERMT3 FPR3 GNA15 GNGT2 HAVCR2 HCLS1 HOXD4 HPSE IGSF21 IL10 IL2RA ITGAM KLHL6 LAIR1 LAPTM5 LYL1 LYZ MSR1 NEFH NRROS OSCAR OTULINL PIK3R5 PLA2G7 PLB1 PLBD1 PREX1 PRKCA PTAFR PTPRO RAB42 RASA3 RNASE2 RTKN2 S100A4 SAMSN1 SELPLG SIGLEC14 SIRPB2 SLA TBXAS1 TFEC THEMIS2 TM6SF1 TREM2 TRIM36

Column: CAS-116-3066-s010.xlsx-Liver_down-Liver_M_467
Genes (27): CDCA5 CENPU CHEK2 FANCD2 GPR19 HROB KIF11 LIG1 MAD2L1 MND1 MTFR2 NCAPH OIP5 POLQ RAD51AP1 RAD54L SKA3 SPC24 STIL TARS3 TMEM106C TP73 TRIP13 TTF2 TYMS ZNF621 ZWINT

Column: CAS-116-3066-s010.xlsx-Liver_down-Liver_M_48
Genes (39): APOBEC3D APOBEC3F APOBEC3G APOBEC3H CMPK2 EPSTI1 FBXO39 HELZ2 HERC5 HERC6 IFI27 IFI27L1 IFI35 IFI44 IFI44L IFI6 IRF9 ISG15 MX1 N4BP1 OAS1 OAS2 OAS3 OASL PARP12 PARP14 REC8 RIGI RSAD2 SAMD9 SAMD9L SHISAL2A SP110 STAT1 TDRD7 TRIM21 UBE2L6 XAF1 ZNF732

Column: CAS-116-3066-s010.xlsx-Liver_down-Liver_M_5
Genes (159): ABHD17A ACTN1 ADAMTS1 ADAMTS4 ADAMTS9 ADCY9 AKAP12 AMFR AMIGO1 ANKRD53 AP3S2 AREG ARG2 ARHGEF39 ARID5B AURKA BCL2A1 BIVM BMP10 BMP2 BTG3 CACFD1 CAPS2 CARD19 CCDC142 CCDC158 CCL2 CDK17 CEP57L1 CFAP45 CH25H CHMP1B CHSY1 CMIP CNN3 CRTC1 CTNNAL1 CXCL3 CYP1B1 DCLRE1A DHDH DNAJB5 DUSP28 DUSP5 ENDOU ERFE EXOC2 F2RL3 FCSK FFAR3 FOSL1 GATAD1 GDF9 GLA GLI4 GPR183 GPR84 GRK2 GUCY2D H2AC19 H2AC20 HAS1 HBEGF HCAR2 HCAR3 HK2 ICMT IL1R1 INSYN2A IQCJ-SCHIP1 IRF4 KCTD10 KCTD18 KLF4 LDAH LDLRAP1 LIG4 LRCH1 LRRC14 LTB4R LTB4R2 MAPRE1 MARCHF3 MCTP2 MMP24OS MTERF4 MTHFSD MTOR MUTYH MXD1 NIF3L1 NKRF NLRP2B NRARP NRP1 OARD1 OSER1 OXLD1 PELO PIP4K2C PLEKHG7 PRSS12 PTPN18 R3HDM1 RAC1 RAPGEF6 RELT REST RETREG3 RGS16 RGS2 RIPK2 RNF122 RNF145 SARM1 SAT1 SCHIP1 SDCBP SERPINB9 SGPL1 SHTN1 SLC35G1 SLC38A9 SLC46A1 SLX4IP SMNDC1 SNRK SNX19 SPHK1 STK38L STX11 TGOLN2 THBS1 TM4SF1 TMEM88 TNC TNFAIP3 TNFAIP6 TREM1 TRIM14 TRIM38 TRPV1 TTC31 UBE3B UGCG UPP1 USP40 VANGL1 VPS13D VPS33A ZBED1 ZDHHC24 ZNF251 ZNF267 ZNF444 ZNF497 ZNF619 ZNF669 ZNF764

Column: CAS-116-3066-s010.xlsx-Liver_down-Liver_M_531
Genes (60): ABR AKR1B1 B3GNT7 BLVRA BTNL8 C5AR2 CA5A CCL13 CD99 CDK13 CLEC4E CTCF CYBA EHMT1 EVA1C FAM110A FLI1 FMN1 GMFG GPNMB GRK3 GSDMC HOXA1 IL33R IRAK3 KIF21B LGALS9 LHFPL2 LRP12 LY96 MACIR MICAL1 MPP3 MYO5A NICOL1 NLRP1 PARP16 PDP1 PLEKHO2 PLTP PLXNC1 PPP1R36 PRSS23 RAB31 RAB3IP RASSF2 RGL1 SH3KBP1 SHH SS18L1 TMCC3 TMSB4X TOLLIP TSPAN14 UNC13A VSIR WWC3 ZC3H14 ZNF532 ZNF880

Column: CAS-116-3066-s010.xlsx-Liver_down-Liver_M_54
Genes (80): ABI3 ASPHD2 BASP1 C1orf174 C3AR1 CACNA2D3 CCL18 CD180 CD300C CD52 CD80 CD86 CORO7 COTL1 CSF2RB CXCL17 DENND3 DNAH8 DOK3 ELAPOR1 EPB41L3 FAR2 FCER1G FCGR1A FERMT3 FKBP15 FPR3 GNA15 GNGT2 HAVCR2 HCK HCLS1 HK3 HOXD4 HPSE IFI30 IGSF21 IL10 IL2RA ITGAM KLHL6 LAIR1 LAPTM5 LILRA2 LILRB2 LILRB4 LRRC25 LYL1 LYZ MSR1 NEFH NLRC4 NRROS OSCAR OTULINL PIK3R5 PLA2G7 PLB1 PLBD1 PREX1 PRKCA PTAFR PTPRO RAB42 RASA3 RNASE2 RTKN2 S100A4 SAMSN1 SELPLG SIGLEC14 SIRPB2 SLA SPI1 TBXAS1 TFEC THEMIS2 TM6SF1 TREM2 TRIM36

Column: CAS-116-3066-s010.xlsx-Liver_down-Liver_M_559
Genes (26): ARHGAP23 BMX C9orf50 CD93 CFAP58 COLEC12 ECSCR EFNB2 ESAM FGF23 FLT1 GPR3 IL3RA LYPD5 MCAM MEDAG PCDH17 PDZD2 SEC14L1 SEMA6B SH3BP5 SHROOM4 SLCO2A1 SOX17 ST6GALNAC3 TFPI2

Column: CAS-116-3066-s010.xlsx-Liver_down-Liver_M_59
Genes (36): CDCA5 CDCA7 CENPK CENPU CENPW CHEK2 FANCD2 GPR19 HROB KIF11 LIG1 MAD2L1 MND1 MSH2 MTFR2 NCAPH NUDT1 NUP37 OIP5 POLQ RAD51AP1 RAD51C RAD54L RNASEH2A SKA3 SPC24 STIL TARS3 TMEM106C TP73 TRAIP TRIP13 TTF2 TYMS ZNF621 ZWINT

Column: CAS-116-3066-s010.xlsx-Liver_down-Liver_M_604
Genes (9): CCRL2 CD300LB CD83 EREG OLR1 OSM PLAUR SERPINB2 UBC

Column: CAS-116-3066-s010.xlsx-Liver_down-Liver_M_605
Genes (13): CR2 CREB5 FRMD5 LIPN MCTP1 NLRP3 PDE4B PTPRE SLC43A2 TDRD9 TREML4 TRPS1 VCAN

Column: CAS-116-3066-s010.xlsx-Liver_down-Liver_M_621
Genes (56): ANXA1 ARHGAP18 ASPHD1 ATP6V1B1 C12orf75 C1QL1 CA9 CACNB3 CAPG CD24 CFAP300 CRYAB CYP19A1 DBNDD2 DCX EFNA5 EIF4E3 EPHX3 GAS7 GLB1L2 GREM1 GSTP1 GULP1 HS3ST1 HS6ST2 ITGA3 ITGB4 KLK10 KLK11 LDHB LMTK1 LRRC10B MANEAL MFRP MFSD6 MRAP2 MST1R NIBAN1 NTM ODF2L PAQR5 PCDHA4 PNMA1 PTP4A3 QTMAN RAVER2 RTL8B S100A3 S100A6 SELENOM SEMA3C STK39 STXBP1 TESC TOMM40L UCHL1

Column: CAS-116-3066-s010.xlsx-Liver_down-Liver_M_625
Genes (46): ARHGEF3 B3GALT4 CADPS CCND2 CCNJL CERKL CFAP92 CYRIA CYSLTR2 DOCK11 EMB EPHA4 ETS1 F13A1 FAM124A FAM228A FGL2 GATA2 GPR132 ICOS IL23R ITGA4 ITPKB KIT LYSMD4 MICB P2RY8 PDCD1LG2 PDE7B PPP1R16B PRKCH PRR5L PTGER2 PTGER4 RASGEF1A RGS10 S100Z SLC4A8 STK17B TAGAP TLR4 TMEM255A TTYH2 TYROBP VAV3 WIPF1

Column: CAS-116-3066-s010.xlsx-Liver_down-Liver_M_690
Genes (40): A4GALT ANKMY1 APOL5 ARTN ATP2C2 ATP7B CCL11 DNAH17 EID3 EPN1 FGF7 FHL3 FSTL3 GNAZ IRX2 KIAA1549L MTHFD2 NPFFR1 NQO2 PAPPA PDGFRL PGS1 PNPLA4 POLR2E PRAG1 PTX3 SEC14L4 SHPK SLC35F2 SLC9A7 SOX8 SPTLC2 TAF4B TBC1D32 TIPE3 TMC5 TMEM200A TPRG1L UROD ZNF703

Column: CAS-116-3066-s010.xlsx-Liver_down-Liver_M_692
Genes (30): ADGRG1 ADPRHL1 AP3M2 ARHGAP8 CARD6 CD44 CILP2 DDR2 FCHO1 HYAL1 ICAM5 IFI16 IFT57 IGSF9B NAP1L1 OSR1 PCDHGB7 PLEKHS1 PRRX1 PTGES RFX8 RTL6 SEL1L3 TCTA THNSL2 TMEM203 TNFRSF11A TNFRSF8 ZFC3H1 ZFP92

Column: CAS-116-3066-s010.xlsx-Liver_down-Liver_M_695
Genes (26): ADAMTS3 ARHGAP22 ARMCX3 ASAH1 CALU CDR2 CFAP57 CSGALNACT2 CYP2D6 CYP46A1 DPYSL4 EBNA1BP2 MARCHF1 MORF4L1 MPZL1 MSN NFYC PAFAH1B2 PCP2 PRRG2 PTK2B SRSF12 TMEM165 WARS1 WDR82 WIPI1

Column: CAS-116-3066-s010.xlsx-Liver_down-Liver_M_80
Genes (130): ABHD2 ABR ACE ACTR8 AGPAT2 AKR1B1 AKT2 ALOX15B ARHGAP27 ARHGDIB ARPC4-TTLL3 B3GNT7 BAZ1B BLVRA BRD3 BTNL8 C5AR2 CA5A CALB2 CCL13 CCNY CCSER1 CD99 CDK13 CLEC4E CRISPLD1 CSTF1 CTCF CYBA DCANP1 DENND1A DIP2C DISC1 EHMT1 ELF4 EVA1C FAM110A FAM3A FAR1 FGD6 FLI1 FMN1 FOXP4 FUT4 GALNT6 GMFG GOLT1A GPNMB GRK3 GSDMC HOXA1 IL27RA IL33R IQGAP1 IRAK3 KCNH4 KDM8 KIF21B LGALS9 LHFPL2 LPAR6 LRP12 LRRC34 LRRC8C LY6G5C LY75 LY96 MACIR MAP3K1 MAP4K3 MICAL1 MLPH MPP3 MYO5A NANOS1 NICOL1 NIN NLGN1 NLRP1 OGFOD3 OLAH PARP16 PDE1B PDP1 PDXP PEAK1 PHEX PLAGL1 PLAU PLEKHO2 PLIN2 PLTP PLXNC1 PPP1R12A PPP1R36 PRPSAP2 PRSS23 RAB31 RAB3IP RAP1GAP2 RASSF2 RBM20 RELL1 RGL1 RGS19 RIPK3 SEPTIN7 SH3KBP1 SHH SLC35D2 SLC7A7 SNN SS18L1 TBX15 TMCC3 TMEM161A TMEM273 TMEM53 TMSB4X TOLLIP TSPAN14 TTC7B UNC13A VARS2 VSIR WWC3 ZC3H14 ZNF532 ZNF713 ZNF880

Column: CAS-116-3066-s010.xlsx-Liver_down-Liver_M_91
Genes (150): ABCC3 ACSF3 ADCK1 AFAP1 AFF2 ANAPC15 ARAF ARF5 BEND5 BORCS8 BRI3BP BSDC1 BTBD6 CD200 CDC42EP3 CDC42EP4 CDK5RAP2 CERS2 CHCHD5 CHMP6 CHST8 CLIC4 CLUH CRIP3 CRTAC1 CTSC CTTNBP2NL DBNL DGCR8 DHH DMTF1 DNAJC18 DNM3 EDNRA EEFSEC ELAPOR2 ELP5 ENAH ENOSF1 FBXL7 FBXO32 FER FZD10 GALE GID8 GJA1 HACL2 HAS2 HDGFL3 HECTD3 HGH1 HIVEP3 HOXD3 HOXD9 HSPA12A HYCC1 INO80C JAG1 JAM3 KCNH8 KEAP1 LEF1 LGI2 LRRC32 LRRC49 MAP1B MARCKS MB21D2 MED16 MED29 MGAT1 MGAT4B MLST8 MPI MRGBP MRPL11 MRPS18B MSRB1 MTFMT NOP9 NRTN NUAK1 NUP88 OGFRL1 PABPC4L PCDHB15 PCDHB16 PCDHGC3 PDE3A PEX16 PHIP PLA2G4A PLAT PMP22 PMVK POLDIP2 POMGNT1 PPP1CC PRDM16 PRDM8 PTPMT1 RAI14 RBFA RBM24 RCC1L RNF123 RNF5 RPAIN S1PR3 SCAMP4 SCO1 SKAP2 SLC2A6 SLC38A7 SLC9A2 SLCO3A1 SMTN SNRNP25 SPART SPR STARD3NL STEAP4 STOML1 STRADA STRN SUGP1 SWAP70 TACO1 TBX20 TLL1 TMED4 TMEM177 TMEM65 TNFRSF21 TNFRSF4 TPST2 TRMT2A TRUB2 TXN2 ULK3 UTRN VCL WDR81 WSCD2 WWTR1 YIPF3 ZFPM1 ZNF100 ZNF41 ZSCAN23

Column: CAS-116-3066-s010.xlsx-Liver_down-Liver_M_96
Genes (52): ANKRD31 APOLD1 CCRL2 CD300LB CD83 CDC42EP2 COBL CR2 CREB5 CSF3 CXCL8 DAPK2 DLL4 EREG ESM1 FRMD5 GJA4 GPR4 GPRC5A HEY1 IL4I1 IL6 ITPRIP KLF2 LIF LIPN MCTP1 MTMR8 NLRP3 NOS2 OLR1 OSM PDE4B PLAUR PLEKHG1 PPP1R15A PRR29 PTGS2 PTPRE RASGRP3 RBM11 SERPINB2 SLC2A3 SLC43A2 SMIM7 TAMALIN TDRD9 TREML4 TRPS1 UBC VCAN VNN2

Column: CAS-116-3066-s010.xlsx-Liver_down-Liver_M_991
Genes (81): ACTN1 ADAMTS1 ADAMTS4 ADAMTS9 AKAP12 AP3S2 ARG2 AURKA BIVM BMP2 BTG3 CACFD1 CAPS2 CARD19 CCDC142 CCDC158 CEP57L1 CFAP45 CHMP1B CHSY1 CNN3 CRTC1 CTNNAL1 DCLRE1A DHDH DNAJB5 DUSP28 DUSP5 ERFE F2RL3 FCSK FOSL1 GLA HK2 ICMT IRF4 KCTD10 KCTD18 LDAH LDLRAP1 LIG4 MAPRE1 MCTP2 MTERF4 MXD1 NLRP2B OARD1 PELO PLEKHG7 RAC1 RAPGEF6 RELT RETREG3 RIPK2 SCHIP1 SDCBP SERPINB9 SGPL1 SHTN1 SLC46A1 SLX4IP SMNDC1 SPHK1 STX11 TM4SF1 TMEM88 TNC TNFAIP3 TNFAIP6 TRIM38 TRPV1 TTC31 UBE3B UPP1 USP40 ZNF267 ZNF444 ZNF497 ZNF619 ZNF669 ZNF764

Column: CAS-116-3066-s010.xlsx-Lung_up-Lung_M_1010
Genes (29): ABLIM3 ACAN ACTA2 ACTG2 AGT CD151 CSDC2 DGKI FLNA HPD HSPB6 IL17B IRAG1 ITGA11 ITGA7 KCNMB1 MYL9 NPAS4 PTGES3L RAMP1 SEL1L2 SGCA TAGLN TCEAL3 TGFB1I1 TPM1 TPM2 TRAF5 WFDC1

Column: CAS-116-3066-s010.xlsx-Lung_up-Lung_M_1102
Genes (50): ABHD17B ABI1 ATAD1 BCAP29 BPNT2 C8orf88 CABIN1 CADPS2 CARMIL3 CDK5RAP3 CFAP97 CLIC4 FAM168B FLT1 HDAC10 HDGFL3 HIGD1A HYCC1 IL6ST INSIG2 ITGB1 JAM3 MCFD2 MOSMO MYL12A MYL12B NAP1L1 OSBPL8 PDZD8 PGRMC2 PPP1R2 PRNP PTPN11 RHEB RTN4 SALL2 SCN9A SEC63 SEMA4F SLC71A2 STOM SYPL1 SYT11 TBCD TCEA1 TFPI TM9SF3 TP53I13 TRIM44 YIPF6

Column: CAS-116-3066-s010.xlsx-Lung_up-Lung_M_1162
Genes (12): AGO4 BARD1 CLIP4 FOXJ2 MRPL46 MT-ND5 POU2F1 RBM44 SIN3A TRIM13 TTLL11 USP24

Column: CAS-116-3066-s010.xlsx-Lung_up-Lung_M_1203
Genes (11): ADAM15 DELE1 FAM219A GNAI2 MAPK11 MAPK12 PACS1 RHOC SGK3 SPHK1 TGFB1

Column: CAS-116-3066-s010.xlsx-Lung_up-Lung_M_1418
Genes (44): ASB1 ASH1L ATXN1L BIRC6 BRD2 COMMD7 CRYBG3 DYNC1LI2 DYRK4 EP300 EXOC8 GAB2 HERC1 HMBOX1 ITPR2 ITSN2 KDM5A KHNYN KLHL11 KLHL36 KMT2A KMT2C MECP2 MKLN1 NFAT5 NIPBL NR2C2 RALGAPA1 SETD2 SMG1 SPEN STIM1 TBC1D20 TCF20 TMEM131 TMEM248 TRIM56 USP34 VPS13B VPS13D WNK1 ZMIZ1 ZNF699 ZNF770

Column: CAS-116-3066-s010.xlsx-Lung_up-Lung_M_1421
Genes (59): ABHD16A ANKRD33B ARPC4 ATF7IP BACH2 C1orf21 CAPN7 CCDC186 CREBRF ERO1B FGD4 GCC2 GNAQ GSK3B HBP1 HELZ IGF1R KDM4C KDM6A LNPEP LONRF2 MTURN MYO7A NAV2 PHF10 PHIP PIK3CA PPCDC PPM1B PRR5 PSMD9 RAB8A RABGAP1 RAD21 RALBP1 RB1CC1 REV3L RHOBTB3 RICTOR RNF19A RNF217 RORA RSF1 SCRN1 SESTD1 SLC2A9 SNX13 STAB1 TAOK3 TCP11L2 TLK1 TNRC6B TSHZ1 TXNIP UBR2 UVRAG YPEL2 ZC3H7A ZXDB

Column: CAS-116-3066-s010.xlsx-Lung_up-Lung_M_1434
Genes (15): DAAM2 FAM53B GLG1 KIAA0513 KIF13B KLF13 MGAT3 NDST1 NFE2L1 PDPK1 PDZK1 PPP1R16B RERE WASF2 ZHX3

Column: CAS-116-3066-s010.xlsx-Lung_up-Lung_M_1475
Genes (91): AAAS ABHD2 AGO2 AMDHD2 AP5S1 APBB3 APLP2 ARK2N ARL16 ARPP19 ASAP1 ASB16 ASCL2 B3GNT2 BRAF CCS CD2AP CDC42EP3 CEMP1 CLIP1 CLOCK CNOT2 CPNE8 CTNNA1 DCAF15 DCP1A DENND4A DEPDC5 ELP6 ENSA F8A1 F8A3 FAAP24 FAM156B FAM89A FBXW11 FBXW7 FNIP2 FNTB GAPVD1 GLI4 GPX7 HIPK2 JAG1 JAK1 KAT6A KCMF1 KIAA0040 KLF7 MCEE MEAK7 MRPL43 NRIP1 OXER1 PANK3 PDS5A PMFBP1 PPP2R5E PRMT7 PUM1 RAB12 RABEP2 RINL SAMM50 SETD3 SLC37A3 SLK SMAP1 SMARCC1 SRGAP2 STAM STAU1 TBC1D15 TERF2IP TLK2 TMBIM6 TMCC1 TNKS2 TRAPPC12 TRPM7 TSLIG3C UAP1L1 UBL7 VPS54 VSTM5 XIAP YIPF3 ZDHHC4 ZFP91 ZMAT5 ZNF639

Column: CAS-116-3066-s010.xlsx-Lung_up-Lung_M_1582
Genes (118): ABRAXAS1 ACAD11 ACTR1A ANAPC4 APLF ARHGAP23 ARL8A ATG4A ATPAF1 BCAR1 BCL2L2 BCR BIVM C1GALT1C1L C2CD5 C4orf36 CCDC14 CCDC66 CDC42EP1 CEP43 CLIP2 CLTB CNTLN DAB2IP DCTN2 DIAPH1 DLGAP4 DUSP7 ECE1 FADS3 FAM50B FARP1 FBH1 FRMD8 FSBP FSTL3 FURIN GATAD2A GLT8D1 GPR4 GRB10 HDAC7 HDGF HORMAD1 HSF1 HYKK ILRUN KDM5C KIF1C LIAS LRRC28 LTBR MAP2K6 MAP7D1 MICAL2 MRPL45 MRTFA MTA2 MTCH1 NACC2 NIBAN2 OARD1 PALM2AKAP2 PCDH1 PIGN PITPNM2 PKP1 PLD1 PODXL POLI PPP1R12C PRCC PRICKLE3 PRKX PSTK PXN RAB11FIP5 RAD54B RALGAPA2 RBMX2 RFLNB RNF24 RUBCN RUSC2 S100PBP SDCBP2 SEMA3F SETDB2 SF3B2 SIPA1L2 SLC25A12 SPATA7 SRPK1 STAT5B STK24 STK40 STRN4 TBC1D1 TBL1X TEAD4 TMCC2 TMEM11 TMSB4Y TNFRSF10A TRIM25 TSPAN14 TTC8 TUSC3 WBP2 ZBTB7A ZFAND3 ZNF334 ZNF491 ZNF519 ZNF546 ZNF763 ZNFX1 ZNHIT3

Column: CAS-116-3066-s010.xlsx-Lung_up-Lung_M_161
Genes (133): ACTN2 ADGRL3 AGMAT AKT3 ARHGAP6 ARID4B ATP10D BBX C1orf52 CALCOCO2 CCDC126 CD58 CDK14 CEP164 CEP72 CFL2 CHMP5 CNTN4 CPED1 CRIM1 CYP3A5 DENND5B DIAPH2 DMD DSE DSTN DYNC1I2 EDIL3 EFCAB14 ELP5 EPS15 ERBIN F2R FBXL7 GINM1 GNAI1 GOLIM4 GOLPH3 GPBP1L1 GPR161 HACD1 HOOK3 IDS ITM2B JAK2 JAZF1 KALRN KCTD12 KLF3 LIN7A LIN7C LMBRD1 LYST MAML2 MAN1A1 MAP4K3 MATR3 MIB1 MIER1 MTMR2 NACAD NBEAL1 NCAM1 NCOA4 NRP2 NUMB OSBPL9 PARVA PDS5B PELI2 PEX13 PJA2 PLCB1 PLEKHA3 PPM1A PPP4R3B PRKD3 PRRG1 PXDNL QKI QSER1 RAB14 RAB23 RAB5B RAB8B RBMS3 RGS7BP RNF38 RO60 SAMD8 SCAMP1 SDC2 SEC62 SEPTIN7 SERINC1 SERINC3 SGCB SKAP2 SLC44A1 SLC9A6 SMAD4 SOS2 SPATS2L SPTLC1 SRGAP2B SRGAP2C SRPX2 STAG2 SYTL4 TACC1 TBC1D9 TFAP2E TGFBR3 THRB TMEM123 TMEM35B TMEM47 TMEM59 TMOD1 TMTC3 TMX4 TRAF6 TRIM37 TTC33 TUT4 UBL3 USP1 VAMP3 WARS2 WDR20 WDR44 YAF2 ZBTB10

Column: CAS-116-3066-s010.xlsx-Lung_up-Lung_M_163
Genes (163): ABHD16A ABI2 ACVR2B AFF1 AGAP1 AMFR ANKRD33B ANO10 ARHGAP12 ARLN ARPC4 ATF7IP BACH2 BCL9 BRWD1 C1orf21 CAPN7 CCDC186 CCDC97 CDKN1B CDS2 CHIC1 CNNM2 CRAMP1 CREBRF DEPP1 DHRS4 DHRS4L2 DMAC2 DOCK9 ECHS1 EEF1AKMT2 EIF4EBP2 EIF4EBP3 ERO1B FBXO7 FGD4 FGD6 FHL5 FIBP FNBP1L FST GABARAPL2 GALK1 GCC2 GNAQ GNRH1 GPD2 GPX4 GRHPR GSK3B GTF2A1L HBP1 HELZ HSD17B14 ICMT IGF1R IPO9 ISCU ITGA10 ITPA KCTD3 KDM4C KDM6A KIF5C KLHL23 KLHL29 LNPEP LONRF2 LRCH2 MACROH2A2 MAPK1 MAVS MED13L MICU3 MITF MKNK2 MRPL11 MRPL40 MSL1 MTURN MYO7A N4BP2L1 NAV2 NCOA3 NDUFS3 NIPSNAP3B P2RY14 PEX19 PHC3 PHF10 PHIP PIK3CA PMVK POFUT1 POLK PPCDC PPEF2 PPM1B PRKAG2 PRR5 PSMD9 PTGR3 RAB8A RABGAP1 RAD21 RALBP1 RAPH1 RB1CC1 RBM33 REV3L RGMB RHOBTB3 RICTOR RNF167 RNF19A RNF217 RORA RSF1 RUNX2 RYK SCLT1 SCRN1 SESTD1 SLC2A13 SLC2A9 SLC35F5 SLC38A2 SMLR1 SMPD1 SNRNP25 SNX12 SNX13 SOBP STAB1 STON1 STON1-GTF2A1L STX8 TAOK3 TAPT1 TAX1BP3 TBC1D2B TCP11L2 TJP2 TLCD2 TLK1 TMEM14B TNRC6B TSHZ1 TXN2 TXNIP UBR2 UBXN7 UFSP1 UVRAG WDR48 YIF1B YPEL2 ZC3H7A ZCCHC14 ZNF136 ZSCAN5A ZXDB

Column: CAS-116-3066-s010.xlsx-Lung_up-Lung_M_178
Genes (105): ACTL10 ADAM10 AQP11 ARFGEF1 ARID2 ARIH2 ASPH ASXL1 ATP11B ATP6AP2 ATP8B1 ATRX BLOC1S4 BLTP3A BRI3 C19orf47 CBLB CD164 CDC50A CEP95 CNOT4 COQ9 CPEB4 CYLD DCAF4L1 DGKH DIDO1 DIP2B ELF2 EMSY ENPP4 FTCD GCNA GIGYF2 GNS GPATCH2L HDHD3 HNRNPH1 HSD17B12 HYCC2 IMP3 ITCH JAGN1 KDM8 LAMP2 LRCH3 LRRFIP1 MALT1 MED13 MOB1B NAP1L4 NAPB NBPF9 NF1 NOTCH2 NPAT NPEPPS NSD2 NSD3 NUB1 OR5K2 PAFAH1B1 PAG1 PDCL3 PGAP1 POU5F2 PPP6R3 QTMAN RAB3GAP2 RBBP6 RC3H2 RIC1 RIF1 RPP25L RRAGD RRM2B SBF2 SEC24B SHLD1 SLC17A5 SMC4 SMCHD1 SOAT1 SP100 SPAG9 SPATC1L SYCP3 TAOK1 TGOLN2 TM9SF2 TMEM223 TMEM38B TMF1 TUT7 TYW1B UBR5 USP9X WDR13 WNT16 XRN1 ZCCHC2 ZNF141 ZNF609 ZNF791 ZNF8

Column: CAS-116-3066-s010.xlsx-Lung_up-Lung_M_179
Genes (87): ABCD1 AMN1 ANKRD40 ARHGAP42 ARHGAP5 ARL13B ATP2C1 ATPAF2 C9orf78 CAMSAP2 CAST CBLN3 CCNI CCSER2 CNBP CNPY3 CSDE1 CSNK2A2 CTBP2 DCTN4 DLG1 DNAJC21 DNAJC6 DUSP8 DYRK1A EDEM3 FAM177A1 FAM20B FERMT2 GSTK1 GTPBP3 HDAC3 HNRNPLL HOMER1 IQGAP1 KDSR KHDRBS3 KIAA1191 KIF5B KTN1 LSM14A MBNL2 MMGT1 MPDZ MTMR12 NCKAP1 NDFIP2 NEDD4 OGFOD2 OTUB2 PALS1 PCBP2 PHLPP2 PLEKHF2 PLS3 PPP2CB PRKAR1A PRKCI PXDC1 RAB3GAP1 RAPGEF6 RASSF8 RBM12 RBMXL1 RHOT1 RRAS2 RYBP SBDS SDE2 SENP2 SF3A1 SLAIN2 SLC37A4 SMAD2 SPRED2 TAB2 TAF3 TGFB2 TGFBR2 TRIM46 USP25 UST WASHC1 WWP1 YAP1 ZBTB38 ZBTB48

Column: CAS-116-3066-s010.xlsx-Lung_up-Lung_M_1800
Genes (53): ABHD16A ANKRD33B ARPC4 BACH2 C1orf21 CAPN7 CCDC186 CREBRF ERO1B FGD4 GCC2 GNAQ GSK3B HBP1 HELZ IGF1R KDM4C KDM6A LNPEP LONRF2 MTURN MYO7A NAV2 PHF10 PHIP PIK3CA PPCDC PPM1B PRR5 PSMD9 RABGAP1 RAD21 RB1CC1 REV3L RHOBTB3 RICTOR RNF19A RNF217 RORA RSF1 SESTD1 SLC2A9 SNX13 STAB1 TAOK3 TCP11L2 TLK1 TXNIP UBR2 UVRAG YPEL2 ZC3H7A ZXDB

Column: CAS-116-3066-s010.xlsx-Lung_up-Lung_M_182
Genes (80): AFF4 AGAP5 AREG ARHGEF3 ARID5B ARIH1 ATXN7 AVPI1 BCL2L11 BTBD19 BTG1 C6orf136 CCDC50 CCNT1 CCNY CD47 CDC37L1 CDC42SE2 CHD1 CHMP1B CNOT6L COPS7B DENND1B DUSP4 ELF1 ELL2 EREG ERRFI1 ESYT2 ETV3 EVI5 FARP2 FBXO34 FGFR1 GAL3ST2 GNAL HIPK1 HIPK3 HR INKA1 JMJD1C KCNIP2 KCTD9 KIF1B LATS2 LEFTY1 LONRF1 MAP1LC3B MBNL1 MEF2D MMP19 MSS51 MYO6 NEU4 OSGIN2 PDE4D PHF20 PPP3CA PRDM1 PTPRK PURB RABGEF1 RAPGEF2 RASAL2 RCOR1 RNF152 SARAF SIAH1 SIK2 SKI SLC19A2 SNRNP35 STK17B TCHP TGIF1 TOB2 TP53INP2 TXNL4B UBR1 ZNF331

Column: CAS-116-3066-s010.xlsx-Lung_up-Lung_M_19
Genes (570): ABHD16A ABI2 ACTN2 ACVR2B ADAM28 ADGRL3 AFF1 AGAP1 AGMAT AGO3 AHCTF1 AKAP9 AKT3 AMFR ANGPTL8 ANKLE1 ANKRA2 ANKRD33B ANO10 ANO5 ARHGAP12 ARHGAP6 ARHGEF28 ARID4A ARID4B ARLN ARPC4 ASB1 ASF1A ASH1L ATF5 ATF7IP ATG14 ATG2B ATOSA ATP10D ATP7A ATXN1L AZI2 BACH2 BBX BCL9 BIRC6 BMF BNIP3L BOD1L1 BRD1 BRD2 BRWD1 BTBD16 BTBD7 C17orf58 C18orf54 C1orf21 C1orf52 C22orf31 C2CD2 CALCOCO2 CANT1 CAPN7 CCDC107 CCDC126 CCDC144A CCDC186 CCDC97 CCM2 CCNG2 CD58 CDK14 CDKN1B CDS2 CECR2 CEP104 CEP164 CEP350 CEP57 CEP72 CERS6 CFL2 CHIC1 CHMP1A CHMP5 CIART CILK1 CLDN22 CMC1 CNNM2 CNTN4 COMMD7 COX7A1 CPED1 CRAMP1 CREBBP CREBRF CRIM1 CRYBG3 CYP3A5 CYP7A1 DAAM2 DBP DENND5B DENND6A DEPP1 DFFA DHRS4 DHRS4L2 DIAPH2 DMAC2 DMD DMPK DMWD DOCK9 DOP1A DPYD DSE DSTN DSTYK DYNC1I2 DYNC1LI2 DYNC2I1 DYRK4 EAPP ECHS1 EDIL3 EEF1AKMT2 EFCAB14 EIF2AK4 EIF4EBP2 EIF4EBP3 ELP5 EP300 EPB41 EPS15 ERBIN ERO1B ETV1 EXOC7 EXOC8 F2R FAM193A FAM53B FAM76B FAM8A1 FBXL18 FBXL7 FBXO32 FBXO7 FCHO2 FGD4 FGD6 FHL5 FIBP FILIP1 FNBP1L FOXO3B FST GAB2 GABARAPL2 GABRB2 GALK1 GATAD1 GCC2 GINM1 GLG1 GMCL1 GNAI1 GNAQ GNPTAB GNRH1 GOLGA8A GOLGA8B GOLGB1 GOLIM4 GOLPH3 GPATCH8 GPBP1L1 GPD2 GPR161 GPR75 GPX4 GRHPR GSE1 GSK3B GTF2A1L GULP1 HACD1 HBP1 HEATR5B HECTD4 HELZ HERC1 HERC2 HIPK4 HLF HMBOX1 HMG20A HOOK3 HSD17B14 HSPG2 IAH1 ICMT IDS IGF1R IGIP INSYN2A IPO9 ISCU ITGA10 ITM2B ITPA ITPR2 ITSN2 JAK2 JAZF1 JMY KALRN KANSL1 KCNMA1 KCTD11 KCTD12 KCTD3 KDM3B KDM4C KDM5A KDM6A KHNYN KIAA0513 KIF13B KIF5C KLF13 KLF3 KLHL11 KLHL23 KLHL24 KLHL29 KLHL36 KMT2A KMT2C LDLRAD2 LDLRAD4 LHCGR LIN7A LIN7C LIPT2 LMBRD1 LNPEP LONRF2 LRCH2 LRRC37B LYST MACROH2A2 MAGI2 MAML2 MAN1A1 MAP3K4 MAP4K3 MAPK1 MATR3 MAVS MBTD1 MDM2 MECP2 MED13L MGAT3 MIA3 MIB1 MICAL3 MICU3 MIER1 MITF MKLN1 MKNK2 MKRN1 MLLT10 MRPL11 MRPL40 MSL1 MSTN MTM1 MTMR2 MTR MTURN MYCBP2 MYO7A N4BP2 N4BP2L1 NACAD NAV2 NBEAL1 NCAM1 NCOA2 NCOA3 NCOA4 NCOA6 NDST1 NDUFS3 NEMP1 NFAT5 NFE2L1 NIPBL NIPSNAP3B NKTR NOX1 NPAS2 NR1D1 NR1D2 NR2C1 NR2C2 NRP2 NSD1 NUDCD2 NUMB ORC2 OSBPL9 OTUD7B OXR1 P2RY14 PARD3 PARP4 PARVA PCGF5 PDCD4 PDE4DIP PDPK1 PDS5B PDZK1 PELI2 PER3 PEX13 PEX19 PHC3 PHF10 PHF3 PHIP PIGBOS1 PIK3C3 PIK3CA PJA2 PKD1 PKN2 PLAG1 PLCB1 PLEKHA3 PMPCB PMVK POFUT1 POLK PPCDC PPEF2 PPM1A PPM1B PPP1R12A PPP1R14A PPP1R16B PPP4R3B PRDM2 PRKAG2 PRKD3 PRR5 PRRG1 PSMD9 PTGR3 PTPN4 PURA PXDNL QKI QSER1 RAB14 RAB23 RAB27B RAB30 RAB3D RAB5B RAB8A RAB8B RABGAP1 RAD21 RALBP1 RALGAPA1 RAPH1 RASA1 RB1CC1 RBL2 RBM33 RBMS3 RBMX RCN2 RCOR3 RERE REV3L RFC1 RGMB RGP1 RGS7BP RHOBTB3 RICTOR RNF103 RNF139 RNF167 RNF19A RNF217 RNF32 RNF38 RO60 ROCK1 ROCK2 RORA RPAIN RSF1 RUNX2 RXRA RYK SACM1L SAMD8 SBNO1 SCAMP1 SCLT1 SCRN1 SDC2 SEC31B SEC61A2 SEC62 SELENOW SEPTIN7 SERINC1 SERINC3 SESN1 SESTD1 SETD2 SGCB SHPRH SKAP2 SLC25A19 SLC26A1 SLC2A13 SLC2A9 SLC35A4 SLC35E3 SLC35F5 SLC38A2 SLC3A1 SLC44A1 SLC9A6 SLU7 SMAD4 SMG1 SMLR1 SMPD1 SNRNP25 SNX12 SNX13 SOBP SOS2 SPATS2L SPEN SPG11 SPTLC1 SPTLC3 SRCAP SRGAP2B SRGAP2C SRPX2 STAB1 STAG2 STIM1 STON1 STON1-GTF2A1L STRADB STX8 SYF2 SYTL4 TACC1 TAOK3 TAPT1 TAX1BP3 TBC1D20 TBC1D2B TBC1D4 TBC1D9 TBCEL TCF20 TCP11L2 TECTA TEF TFAP2E TGFBR3 THRB TINAGL1 TJP2 TLCD2 TLK1 TMEM123 TMEM131 TMEM14B TMEM248 TMEM35B TMEM47 TMEM59 TMEM69 TMOD1 TMTC3 TMX4 TNIK TNRC6A TNRC6B TP53INP1 TRAF6 TRIM37 TRIM56 TSHZ1 TTC17 TTC33 TUT4 TXN2 TXNIP UBL3 UBR2 UBXN7 UFSP1 USP1 USP34 USP48 UVRAG VAMP3 VGLL3 VPS13B VPS13D VPS16 VPS37C WARS2 WASF2 WDFY3 WDR19 WDR20 WDR44 WDR48 WDR55 WNK1 YAF2 YIF1B YPEL2 ZBED6 ZBTB10 ZC3H6 ZC3H7A ZCCHC14 ZDBF2 ZGPAT ZHX3 ZKSCAN1 ZMIZ1 ZNF136 ZNF250 ZNF275 ZNF322 ZNF335 ZNF384 ZNF445 ZNF506 ZNF554 ZNF555 ZNF592 ZNF699 ZNF766 ZNF770 ZNF805 ZNF836 ZNF91 ZSCAN5A ZXDB

Column: CAS-116-3066-s010.xlsx-Lung_up-Lung_M_195
Genes (29): ABCC8 ADIPOR2 APOLD1 ARHGAP10 ARRDC2 BMX DEPDC7 F2RL3 FBXO42 FOXO1 FOXO3 GABBR2 GRAMD2B IL18R1 IL33R KCNJ11 KLF9 LAMA5 MAP3K6 MCF2L NEDD9 PER1 PPP1CB RASGEF1B RPGR SIN3B TBX15 TSC22D1 ZFAND5

Column: CAS-116-3066-s010.xlsx-Lung_up-Lung_M_196
Genes (37): ACOX3 CRKL DDI2 EDA2R ETNK1 FAM199X FEM1B FMR1 GXYLT1 HDIP1 IKZF5 IMPG1 LPP MACO1 MIER3 NAA16 NAA30 NHLRC2 PTAR1 PTCHD4 PUS10 RALGPS2 RC3H1 RSBN1 SLFN5 SMAD5 SP1 TNPO1 UHMK1 ZBTB33 ZC3H12C ZMAT3 ZMYM5 ZNF24 ZNF254 ZNF451 ZNF654

Column: CAS-116-3066-s010.xlsx-Lung_up-Lung_M_202
Genes (31): AGAP3 ANKRD11 AOC2 CDC42BPB CFLAR CTIF EGLN2 FBXO31 FKBP8 GBA2 GIT1 GNA11 LASP1 LRRC8A MAPK3 MTCL1 NCOR2 OTUD7A PAK1 PEDS1 PIEZO1 PIP5K1C PLXNA2 RAB11FIP3 RRAS SFR1 TEX2 TLE5 TMEM184B UBN1 ZNF586
